Paper: PMC3396611
Source: Rummagene, which extracts columns of genes from supplementary tables. Genes are given as human symbols even where the study used another organism, and not in the table's order.

Column: pone.0040092.s009.xlsx-Identified_Introns_regular_TDRD-Table_S6_Assembled_Intron_RNAs_Identified_as_Associated_with_Risk_of_Breast_Cancer_Recurrence_in_136_Breast_Cancer_Patients
Caption: (1698) of intronic RNAs associate with breast cancer recurrence (at FDR <10%; non-directional analysis; **Table S6**)  Assembled Intron RNAs Identified as Associated with Risk of Breast Cancer Recurrence in 136 Breast Cancer Patients. (XLSX)  Click here for additional data file
Genes (1566): AARS1 ABAT ABCA12 ABHD5 ABI1 ABL1 ABR ABTB2 ACAP2 ACBD3 ACBD4 ACER2 ACRBP ACSBG2 ACSM5 ACTL8 ADAM17 ADAMTS8 ADAMTSL2 ADCK5 ADCY4 ADGB ADGRB2 ADGRG1 ADGRG6 ADHFE1 ADM2 ADM5 AFF3 AFG2B AFM AGBL2 AGBL4 AGTR1 AGTR2 AHCTF1 AIDA AK7 AK8 AK9 AKAP13 AKR1A1 ALB ALDH1B1 ALDH3A1 ALDH7A1 ALG14 ALKBH3 ALKBH5 ALOX12 AMBN AMDHD1 AMN1 AMTN ANKAR ANKEF1 ANKK1 ANKMY1 ANKRD11 ANKRD17 ANKRD24 ANKRD27 ANKRD30A ANKRD37 ANKS6 ANKZF1 ANLN ANO10 ANTXRL AP1G1 AP4E1 APOF ARFGAP1 ARHGEF4 ARHGEF6 ARMC1 ARMC9 ARMCX4 ARPP19 ARPP21 ARRDC3 ARSD ASAH2B ASB13 ASB18 ASIC5 ASPM ASTN2 ATAD2B ATG5 ATL2 ATN1 ATP11B ATP1A3 ATP2A2 ATP6V0C ATP7B ATXN3 AURKA AZI2 AZIN1 B3GALNT2 B3GNT8 B9D2 BACC1 BAGE BANP BBS12 BBS5 BCAR3 BCAS3 BCKDHA BCL2 BCL7C BGN BICD2 BIRC6 BLM BPIFB3 BPTF BRD1 BRD3 BRD3OS BRD7 BRD9 BRINP3 BRIP1 BTG3 BUB1 BUB1B C11orf24 C12orf57 C12orf76 C14orf132 C18orf54 C1QTNF6 C1orf146 C1orf174 C1orf198 C20orf96 C2CD5 C2orf78 C5 C5orf22 C6orf58 C9orf43 CA10 CACNA1B CADM4 CALCOCO1 CALCOCO2 CALHM2 CALU CAMKMT CAMTA2 CANX CAPG CARD18 CARD19 CASK CASP14 CATSPERG CBFB CBLN4 CBX3 CBX7 CCDC175 CCDC198 CCDC28B CCDC40 CCDC47 CCDC66 CCDC68 CCDC85A CCDC92 CCDC97 CCL2 CCNB2 CD2BP2 CD300C CD33 CDC25C CDC45 CDC73 CDCA2 CDCA8 CDH8 CDHR2 CDIP1 CDK13 CDK20 CDKN3 CELA2B CELF6 CENPE CENPF CENPI CENPN CENPO CENPP CENPU CENPV CENPW CEP128 CEP152 CEP72 CEP95 CFAP157 CFAP210 CFAP300 CFAP43 CFAP46 CFAP52 CFAP53 CFAP57 CFAP61 CFAP69 CFAP91 CFDP1 CFHR1 CFHR5 CGRRF1 CHCHD10 CHCT1 CHEK2 CHI3L1 CHKA CHMP2A CHRM3 CHRNA6 CIC CIMIP6 CIP2A CIPC CIT CIZ1 CKAP2L CLASRP CLBA1 CLCN5 CLDN6 CLEC10A CLEC16A CLEC4A CLEC6A CLIC6 CLINT1 CLPTM1 CLRN1 CLTC CMA1 CMC2 CNGA1 CNGB3 CNOT1 CNTNAP1 CNTRL COG4 COL11A2 COL20A1 COL4A5 COMMD9 COMP COPB1 COQ9 COX4I1 COX5A CPA3 CPLX2 CPLX3 CPLX4 CPT2 CRABP1 CREB3 CREB3L2 CREBBP CREBL2 CRMP1 CRNN CROCC CRYZ CSHL1 CSPG5 CTC1 CTDSP1 CTXN2 CX3CR1 CXCL13 CYB5D1 CYB5D2 CYB5R1 CYBRD1 CYP19A1 CYP4B1 CYP4F8 CYTH2 DAB1 DAP DARS2 DBF4 DCAF16 DCDC1 DCDC2 DCHS1 DCP1B DCTD DCTN3 DDIT4 DDX19A DDX42 DDX47 DDX5 DEFB112 DEFB123 DEFB126 DEGS2 DEPDC1B DERA DESI2 DET1 DHCR7 DHRS3 DHRS4 DHX40 DIAPH1 DIAPH2 DIAPH3 DIO1 DIS3L DIXDC1 DLEC1 DLG1 DLGAP5 DLX4 DMAC2L DMKN DMRTC2 DMWD DMXL2 DNAAF1 DNAAF4 DNAAF5 DNAAF8 DNAH6 DNAH7 DNAI4 DNAI7 DNAJA1 DNAJC12 DNAJC16 DNAJC24 DNAJC5 DNAL1 DNALI1 DNMT3B DPCD DPM3 DRC12 DRC3 DRC9 DROSHA DSG4 DUS2 DYNAP DYNC1I2 DYNC1LI2 DYNLL1 DYNLRB2 E2F1 E2F8 EBF4 ECEL1 ECI2 ECT2 EEF2K EFCAB6 EFNA2 EFNA5 EGLN1 EIF2AK1 EIF2B2 EIF3B EIF3E EIF3H ELAPOR1 ELL3 ELOVL2 ELP1 ELP3 EML4 EMP3 ENDOG ENO1 ENO2 ENO3 EPGN EPOR EPRS1 EPX ERBB4 ERCC6L2 ERICH3 ERRFI1 ESRP1 ESRP2 ETFDH EVL EVX1 EXD2 EXO1 EXOC3L1 EXT1 EZR FADS2 FAF2 FAHD1 FAM120A FAM131C FAM149A FAM170A FAM20A FAM228A FAM229B FAM241A FAM24A FAM3C FAM9C FANCA FANCD2OS FANCI FANK1 FARP2 FASTKD4 FBN3 FBP1 FBXL13 FBXL3 FBXO15 FBXO22 FBXO36 FBXO5 FBXO8 FBXW7 FCGBP FGB FGD3 FGF12 FGFRL1 FGG FHAD1 FLII FLYWCH2 FMNL3 FOXH1 FOXJ2 FRMD8 FRMPD2 FRS3 FSD1L FST FSTL3 FTSJ3 FXN FYB2 G3BP2 GABPB1 GABRG2 GALC GALK2 GALNT12 GALNT13 GALNT14 GALNT16 GALNT17 GALNT5 GAN GARIN5A GDAP1L1 GFOD2 GFPT1 GGCT GJA1 GJA5 GJB6 GJC3 GKN1 GLG1 GLIPR1L2 GLRA1 GLRX5 GMFB GMPR2 GNAI1 GNPDA2 GOLPH3 GOT1L1 GP9 GPR107 GPR180 GPR68 GPR78 GPRIN1 GPS2 GREB1L GRHL2 GRIK4 GRPEL1 GSDME GSE1 GSTA5 GSTM2 GSTM4 GTF2F1 GTF2IRD2 GTF2IRD2B GTSE1 GUCA2B H2BC12 HACD2 HAUS1 HCN1 HDAC7 HDGFL2 HDGFL3 HEATR3 HEATR6 HEBP1 HEBP2 HERPUD1 HEXA HHEX HIBADH HIF1A HINFP HIP1 HIVEP2 HIVEP3 HJURP HMGCL HMGCR HMGCS1 HMMR HMX2 HNRNPA2B1 HOMER1 HOMEZ HOOK2 HOXA11 HOXB9 HRNR HS3ST1 HSBP1 HSD11B1 HSPA12B HSPA1L HSPA9 HSPG2 HUWE1 HYAL2 HYCC1 HYDIN IARS2 IBSP ICA1L IDH2 IFRD1 IFRD2 IFT27 IFT54 IFT56 IFT74 IFT88 IFTAP IGF2BP1 IGF2BP2 IGF2R IGFBP3 IKBKB IL17C IL17F IL1A IL20RB IL38 IL6ST ILF2 INAVA INCA1 INCENP INHBE INIP INO80 INPP5K INSIG1 INTS1 INTU IPMK IQCC IQCF5 IQGAP3 IRF2BP2 ISOC2 ITCH ITFG1 ITLN2 ITPRIP IVNS1ABP JKAMP JPT1 KCMF1 KCNA4 KCNH7 KCNJ5 KCNK13 KCNK5 KCNMB2 KCNMB3 KDELR2 KDM4B KDM4D KDM7A KIAA0753 KIAA0930 KIF13B KIF14 KIF15 KIF18A KIF1B KIF1C KIF20B KIF23 KIF2C KIF4A KIR3DL1 KITLG KLF3 KLHDC1 KLHL23 KLHL28 KLHL5 KMO KNL1 KNSTRN KPNA2 KRCC1 KRT16 KRT27 KRT4 KRT6C KRT81 KRT84 KRTCAP2 KYNU LACTB LAG3 LALBA LANCL1 LCE1C LCE3E LCN2 LDLR LDLRAD3 LEKR1 LGMN LGSN LHX1 LIAT1 LILRA2 LIMA1 LIN28A LIN9 LINGO1 LIX1 LMAN1L LMAN2L LMO2 LOX LOXL1 LOXL3 LRCH3 LRGUK LRIG3 LRIT2 LRP11 LRP12 LRP2 LRP8 LRPAP1 LRPPRC LRRC23 LRRC28 LRRC42 LRRC49 LRRC4C LRRC56 LRRC69 LRRC8A LRTOMT LSMEM1 LSS LY6D LY6H LYL1 LYPD1 LYPD2 LYPD6 LYPD6B LYRM1 LYZL6 LZTFL1 M1AP MACIR MAD1L1 MAGEA10 MAGEA12 MALSU1 MAML1 MAN2B2 MAP2K2 MAP2K7 MAP3K1 MAP3K14 MAP3K4 MAP7 MAP7D1 MAP7D2 MAPK13 MAPK14 MAPK6 MAPT MARCHF6 MAT2A MATN3 MCCC1 MCF2 MCM10 MDGA2 MDH1B ME1 ME3 MEAK7 MED13 MED16 MED23 MEGF9 MEIS1 MEIS3 MELK MEMO1 METTL25 MGRN1 MICAL3 MIGA1 MINAR1 MINK1 MIP MKI67 MLLT1 MMP15 MORC2 MORN1 MOSMO MOV10 MPHOSPH6 MPHOSPH9 MPZL1 MR1 MRM3 MROH1 MROH6 MROH8 MRPL33 MRPL34 MRPL39 MRPL54 MRPS25 MRPS26 MRTFB MSANTD1 MSMO1 MSRA MSTO1 MT1G MT4 MTBP MTCH1 MTFR1 MTIF3 MTNR1A MTRF1 MTRR MTSS2 MVD MVP MYBL2 MYBPHL MYF5 MYH2 MYH3 MYLK2 MYO1C MYO1F MYO7A MYOF MYOG MYOM3 MZT2B NAA15 NAA35 NAA60 NAALADL1 NAGPA NAGS NBAS NBPF1 NBPF3 NCALD NCAPH NCBP1 NCBP3 NCCRP1 NCOA2 NCOA3 NCOA5 NDC80 NDRG1 NDUFA12 NDUFB10 NDUFB6 NDUFS6 NECAP1 NECTIN4 NEGR1 NEIL3 NEK10 NEK2 NEURL4 NEUROD2 NFE2L1 NFIB NFXL1 NGRN NHERF4 NHSL1 NINJ1 NIPBL NKG7 NLGN2 NLRP8 NME2 NMNAT3 NOD1 NOL10 NOL11 NOL8 NOMO2 NOSTRIN NPHP1 NPHS2 NPLOC4 NPM1 NPRL2 NPY NPY1R NPY5R NR1I2 NRG2 NRIP3 NRM NSD1 NSMCE1 NT5C2 NUBP1 NUDT19 NUDT21 NUF2 NUP155 NUP188 NUP205 NUP54 NUP93 NUSAP1 NUTF2 NXNL2 NXPH4 OGDHL OIP5 OLIG2 OMA1 ONECUT2 OPN3 ORC6 OSBP2 OSCP1 OTOL1 OTP OXR1 P2RX4 P4HA1 PABPC1 PABPN1L PACRGL PACSIN2 PADI3 PAIP1 PALD1 PALM PAQR7 PARD3 PARP11 PARP3 PARPBP PCDH11X PCDH11Y PCDH12 PCDHGA6 PCDHGA7 PCDHGB4 PCGF3 PCNX4 PCOLCE PDE11A PDE2A PDE4A PDE6B PDE8A PDIA5 PDIA6 PDSS2 PERP PGA3 PGK1 PGR PHACTR2 PHF11 PHF2 PHGR1 PHIP PHKB PHKG2 PHLDB1 PHTF1 PHYHD1 PI3 PIANP PIAS1 PIAS4 PIEZO2 PIF1 PIGA PIGG PIGL PIH1D2 PINK1 PIR PITX3 PLA2G2E PLA2G7 PLA2R1 PLAAT3 PLAAT4 PLAAT5 PLCD3 PLCD4 PLD1 PLD2 PLEKHA8 PLEKHG1 PLEKHM2 PLET1 PLGRKT PLPPR2 PMAIP1 PNKP PNMA2 PNPLA4 POC1A PODXL2 POLDIP3 POLG2 POLQ POLR2D POLR3K POMT2 POPDC2 POU4F3 POU6F1 PPIA PPIL6 PPM1B PPM1M PPP1CB PPP1R14C PPP1R26 PPP1R36 PPP3R1 PPP6R2 PPP6R3 PRAM1 PRAME PRAMEF11 PRC1 PRDM1 PRDM4 PRDX4 PRDX6 PRELID2 PRICKLE4 PRIM2 PRKAG2 PRKD1 PRPF31 PRPF8 PRR11 PRR32 PRR7 PRRC1 PRRG1 PRSS23 PRSS41 PRSS58 PSMA1 PSMC6 PSMD11 PSMD7 PSME4 PSMG3 PTCD3 PTDSS1 PTGER3 PTGR1 PTK2 PTPRK PTPRT PTRH2 PWWP3B PYGO1 PYGO2 PYY QNG1 QPRT RAB11B RAB14 RAB1A RAB32 RAB3GAP2 RABEP1 RABGAP1L RACGAP1 RACK1 RAD51 RAD52 RAD54B RAD9A RAD9B RAI2 RALGPS1 RAMP2 RAPGEF2 RAPGEF5 RASAL1 RASGEF1B RASGEF1C RASGRF1 RAX RBBP6 RBKS RBM19 RBM24 RBM34 RBM45 RCBTB1 RCHY1 RDH10 REM2 REPS1 RERG RESF1 RESP18 RETNLB RFC4 RFWD3 RGPD2 RGR RGS12 RGS14 RHBDD3 RHCG RHOV RHOXF1 RIBC1 RILPL2 RIPK2 RIPK3 RIPK4 RIPPLY1 RIPPLY2 RITA1 RNASE11 RNASE2 RNF125 RNF126 RNF145 RNF168 RNF180 RNF19A RNF214 RNF215 ROBO1 RORB RPF1 RPGR RPGRIP1 RPH3A RPL37 RPL3L RPS27L RPS3 RPS8 RPUSD3 RRM2 RRP8 RSPH1 RSPO1 RTN1 RTN4RL1 RUBCN RUSC2 RUSF1 RXYLT1 S100A8 S1PR3 SACK1A SACK1D SAMD14 SARNP SAT1 SATB2 SCAPER SCARB2 SCARF1 SCD SCFD1 SCFD2 SCN1B SCUBE2 SCUBE3 SEC14L3 SEC24A SEC24D SEC31A SECISBP2 SECISBP2L SELENOO SEMA4B SENP5 SEPSECS SEPTIN1 SEPTIN7 SERPINB3 SERPINF1 SERPINI1 SET SETBP1 SEZ6L SF3B3 SGF29 SGO1 SGO2 SGSM2 SH2B1 SH2D6 SH3GLB2 SH3RF2 SHCBP1 SHF SHISAL1 SHLD2 SI SIPA1L2 SIRT3 SIRT6 SIX2 SIX5 SLC10A7 SLC12A1 SLC14A2 SLC15A1 SLC22A6 SLC25A12 SLC25A13 SLC25A24 SLC25A32 SLC25A45 SLC25A53 SLC26A6 SLC28A1 SLC2A1 SLC2A8 SLC30A3 SLC34A1 SLC35D1 SLC35D2 SLC3A2 SLC40A1 SLC43A1 SLC6A15 SLC6A17 SLC7A13 SLC7A5 SLC7A8 SLC9A6 SLCO6A1 SLITRK2 SLITRK5 SLURP1 SMARCC1 SMARCD2 SMG6 SMIM21 SMPDL3A SMURF2 SND1 SNRPB2 SNRPN SOCS4 SOCS6 SORBS3 SOST SOX17 SOX8 SPA17 SPACA9 SPAG17 SPAM1 SPANXN2 SPATA21 SPATA31C1 SPATA4 SPATA6L SPATC1 SPIN1 SPINK5 SPINK8 SPMIP2 SPMIP5 SPPL2A SPRR1B SPRTN SPTAN1 SPTSSA SQSTM1 SRBD1 SRD5A1 SREBF2 SREK1IP1 SRP72 SRP9 SRPRB SSBP1 ST8SIA3 STAM2 STARD13 STC2 STIL STK11 STK26 STK3 STK32B STON2 STOX1 STRADA STX1B SUCO SUN1 SURF1 SURF2 SUSD3 SVIP SYCN SYNPO2L SYT6 SYT9 TAF2 TAF9B TAFA1 TALDO1 TARBP2 TARS1 TASOR2 TAX1BP1 TBC1D10B TBC1D19 TBC1D31 TBCEL TBX10 TBX19 TBX3 TBX4 TCAF1 TCEA3 TCERG1 TCTN1 TCTN2 TDO2 TECTA TEKT2 TEKT3 TENT4A TEX101 TEX2 TEX9 TFF2 TFG TFRC TGFBR3 THAP4 THEMIS2 TICRR TIGAR TIGD7 TIMM21 TIPE2 TIPE3 TJP1 TKT TLE1 TLR3 TLR7 TLX3 TM4SF20 TM6SF1 TMBIM1 TMC6 TMEM101 TMEM106A TMEM108 TMEM127 TMEM132A TMEM132B TMEM140 TMEM164 TMEM165 TMEM167B TMEM221 TMEM229B TMEM230 TMEM26 TMEM39A TMEM8B TMEM91 TMOD2 TMOD3 TMOD4 TMPRSS11E TMPRSS13 TMUB2 TNFRSF14 TNFRSF21 TNIP2 TOGARAM1 TOMM20L TOMM7 TOPORS TOR1A TP53I3 TPGS1 TPH1 TPPP TPPP2 TPRG1 TPTE TPX2 TRABD TRAIP TRAK1 TRAM1 TRAPPC6A TRIM10 TRIM15 TRIM32 TRIM35 TRIM45 TRIM66 TRIM8 TRIP10 TRIP13 TRMO TRMT10A TRMT10B TRMT13 TRNP1 TROAP TRPC4AP TRPC6 TRPC7 TRPM7 TRPM8 TRPV1 TSC1 TSC22D1 TSGA10 TSLIG3A TSPEAR TSPOAP1 TSPYL2 TSTD2 TTC12 TTC13 TTC23L TTC31 TTC8 TTF1 TTK TTLL2 TTLL3 TTLL9 TUG1 TXNRD1 TYW3 UBA6 UBA7 UBE2E2 UBLCP1 UBR1 UBTF UBXN11 UCHL5 UFD1 UGT2A1 UGT2B10 UGT2B7 UIMC1 ULBP1 ULBP3 UNC5B UQCRB USH1G USO1 USP10 USP20 USP28 USP39 USP6NL USP8 USP9X VAMP1 VAT1 VCX3B VDAC2 VEGFA VEGFD VILL VMP1 VPS13B VPS13D VPS37B VPS41 VSTM2B VWA5A WARS2 WASF3 WDR19 WDR62 WDR70 WDR75 WDR91 WDTC1 WFDC12 WFS1 WWP2 XAB2 XPA XPO1 XPOT YEATS2 YWHAE YWHAZ ZBED4 ZBTB26 ZBTB34 ZC3H18 ZCWPW1 ZDHHC19 ZFAND4 ZFHX2 ZFP28 ZFP3 ZFP42 ZFR ZFTRAF1 ZGPAT ZGRF1 ZMAT1 ZMYND10 ZNF112 ZNF132 ZNF136 ZNF142 ZNF143 ZNF175 ZNF189 ZNF197 ZNF214 ZNF217 ZNF223 ZNF239 ZNF263 ZNF284 ZNF343 ZNF346 ZNF347 ZNF358 ZNF384 ZNF396 ZNF415 ZNF420 ZNF425 ZNF429 ZNF433 ZNF44 ZNF484 ZNF490 ZNF491 ZNF510 ZNF516 ZNF528 ZNF563 ZNF564 ZNF568 ZNF578 ZNF594 ZNF597 ZNF610 ZNF616 ZNF619 ZNF625 ZNF626 ZNF627 ZNF630 ZNF652 ZNF665 ZNF695 ZNF709 ZNF71 ZNF710 ZNF716 ZNF721 ZNF738 ZNF763 ZNF768 ZNF782 ZNF79 ZNF791 ZNF799 ZNF813 ZNF835 ZNF836 ZNF85 ZNF862 ZNRF2 ZPBP2 ZSCAN16 ZSCAN30 ZSCAN32 ZWILCH ZZEF1

Column: pone.0040092.s006.xlsx-Identified_genes_regular_TDRDA-Table_S3_List_of_Assembled_RefSeq_RNAs_Identified_as_Associated_with_Risk_of_Breast_Cancer_Recurrence_in_136_Breast_Cancer_Patients
Caption: many transcripts annotated in RefSeq with disease recurrence: a total of 1307 at FDR<10% (**Table S3**)  Assembled RefSeq RNAs Identified as Associated with Risk of Breast Cancer Recurrence in 136 Breast Cancer Patients. (XLSX)  Click here for additional data file
Genes (1181): AARS1 ABCA12 ABCC10 ABCD1 ABCG8 ABHD18 ABR ACAP2 ACAT1 ACBD3 ACO2 ACOX3 ACP1 ACP7 ACTL8 ACTR3C ACY3 ADAM22 ADAMTS16 ADGRB2 ADGRG1 ADGRG6 ADHFE1 ADM ADPRM ADRA2A AFF3 AFM AGAP4 AGAP5 AGBL2 AGTR1 AK9 ALG10B ALG3 ALG9 AMDHD1 AMT AMY2B ANAPC2 ANKFN1 ANKRA2 ANKRD17 ANKRD27 ANKRD30A ANKRD54 ANLN AOPEP AP1G1 AP2M1 AP4E1 APCS APOBEC1 ARF1 ARHGEF6 ARMC9 ARMCX1 ARMCX4 ARPC5 ASB13 ASIC5 ASPM ASPN ASTN2 ATAD1 ATAD3A ATL2 ATOH7 ATP2A2 ATP8A2 ATP9B ATXN3L AUP1 AURKA AVL9 AZU1 BACC1 BARHL2 BAZ2B BBC3 BBOF1 BBS5 BCL2 BCL2L2 BEND5 BICD2 BIRC5 BLM BLTP1 BNIP3 BOD1L1 BPIFB3 BRD1 BRD3OS BRDT BTRC BUB1 BUB1B BUB3 BUD13 C19orf18 C1RL C1orf198 C22orf15 C2CD5 C5 C9orf57 C9orf78 CA5A CACNA1D CACNA1F CALCOCO1 CALHM5 CAMKV CAMTA2 CANX CAP2 CASK CASP14 CASZ1 CAV3 CBLN4 CBX2 CBX3 CCDC146 CCDC170 CCDC175 CCDC185 CCDC191 CCDC3 CCDC40 CCDC47 CCDC66 CCDC68 CCDC7 CCDC85A CCNA2 CCNB2 CCNH CCR10 CCT5 CD1E CDC25B CDC25C CDC6 CDCA2 CDHR3 CDK20 CDK5R2 CDK5RAP2 CENPE CENPF CENPN CENPO CENPP CEP55 CEP72 CEP83 CEP95 CFAP157 CFAP210 CFAP221 CFAP36 CFAP43 CFAP44 CFAP57 CFAP61 CFAP69 CFAP91 CFL1 CHAT CHCHD2 CHCT1 CHEK1 CHML CHMP1A CHRNA5 CHRNA6 CHRNE CIART CIB1 CIBAR1 CILK1 CIMAP3 CIRBP CLCN1 CLCN5 CLDN4 CLEC18B CLIC6 CLINT1 CLK1 CLPTM1L CLRN1 CLTC CMAS CMYA5 CNGB1 CNGB3 COL16A1 COL20A1 COL4A5 COL8A2 COL9A1 COLEC12 COPE COPG1 COQ4 COQ9 COX18 COX5A COX6B1 COX8C CPEB2 CPLX1 CPLX3 CPQ CRABP1 CREB3L2 CREBBP CRELD2 CROCC CRYZ CSDC2 CSNK2A2 CSPG5 CST5 CTC1 CTCF CTDSP1 CTSA CWF19L2 CX3CR1 CYB5B CYB5D1 CYB5D2 CYBRD1 CYC1 CYCS CYP19A1 DACT2 DAP DBF4 DBI DBNDD1 DCAF16 DCAF7 DCDC1 DCDC2 DDB2 DDIT4 DDX20 DDX42 DEF8 DEFB135 DEGS1 DESI2 DET1 DGAT1 DGCR2 DHCR7 DHRS3 DHX32 DIAPH1 DIXDC1 DKK3 DKK4 DLGAP5 DMAC2L DMRTC2 DNA2 DNAAF1 DNAAF19 DNAAF5 DNAH6 DNAH7 DNAI7 DNAJB11 DNAJC12 DNAJC28 DNAJC3 DNAJC5G DNALI1 DNMT3B DOK1 DPY30 DRC10 DRC3 DUS3L DUSP9 DYNAP DYNC1LI2 DYNC2H1 DYNC2I1 E2F1 E2F5 EBF4 EBP ECEL1 ECM2 ECT2 EEIG1 EFCAB12 EFCAB6 EFHC1 EFNA3 EFNA5 EGLN1 EID2B EIF3B EIF4G1 EIF4G2 ELAPOR1 ELOVL2 ELOVL6 ELP3 EMC8 EMP3 ENO1 ENTR1 EPCAM EPG5 EPOP EPRS1 EPS15L1 ERBB4 ERICH3 ERN2 ESRP1 ESRP2 ESRRA ETFRF1 EVL EVX1 EVX2 EXO1 F11 F5 F9 FADS1 FADS2 FAF2 FAM110B FAM120AOS FAM131C FAM149A FAM161A FAM184B FAM229B FAM241A FAM9C FANCD2 FANK1 FARP2 FASTKD4 FBN3 FBP1 FBXL2 FBXO15 FBXO45 FBXW10B FCAR FCGBP FCGR2C FDX1 FDXACB1 FEZF1 FGD3 FGF2 FGG FHL3 FMNL3 FOXD4L5 FOXJ2 FOXM1 FRMPD2 FRY FSAF1 FSD2 FST FSTL3 FTMT FTSJ3 FURIN FUT2 FYB2 FYTTD1 FZD9 G3BP2 G6PD GALNS GALNT14 GALNT16 GALNT5 GAN GATA3 GATAD2A GBX2 GET4 GFPT1 GFRA1 GFUS GGCT GGCX GGH GGT1 GKAP1 GLIPR1L2 GLIS2 GLRX2 GMCL2 GNG3 GOLGA1 GOLPH3 GOLT1B GOT1 GPA33 GPAA1 GPC4 GPI GPR12 GPR156 GPR157 GPR17 GPR33 GPR63 GPRIN1 GPX5 GREB1L GRHL2 GRIK4 GRINA GRPEL2 GRSF1 GSAP GSG1 GSTA2 GSTM3 GSTM4 GSTT4 GTSE1 GUCA1A GUK1 GZMB H1-2 H2AC11 H2AC12 H2AC14 H2AC16 H2AC20 HBZ HCRTR2 HDC HEBP1 HIF1A HIVEP3 HJURP HLA-DOA HMGB3 HMGCS1 HMMR HMX1 HMX3 HNMT HNRNPA2B1 HOMER1 HOXA13 HOXB13 HPGDS HRK HSBP1 HSD3B7 HSPA12A HSPBAP1 HTATIP2 HYDIN ICA1L IDH1 IDH2 IDI1 IFI27L1 IFT38 IFT54 IFT57 IFT70A IFT74 IGF2BP1 IGF2BP2 IKBKB IL20RB IL6ST ILF2 INCA1 INCENP INPP5K INSIG1 INTS1 INTS8 INTU IRAK4 IRGM ITGB4 ITIH3 IYD JAK1 KANSL3 KATNIP KCNJ4 KCNK5 KCNV1 KDELR1 KDELR2 KDM4B KDM5A KIAA0753 KIAA0825 KIAA1217 KIF11 KIF13B KIF14 KIF18B KIF1B KIF20A KIF23 KIF25 KIF27 KIF2C KIF5C KIRREL1 KLF6 KLHDC2 KLHDC4 KLHL41 KLHL5 KLHL7 KLRC1 KLRD1 KMO KNL1 KNSTRN KPNA2 KRT20 KRT72 KRT78 KRT81 KRT83 LAD1 LARP1 LDLRAD3 LEMD1 LETMD1 LHX5 LHX9 LIAT1 LIN54 LINGO1 LIPT1 LIX1 LMAN1L LPCAT1 LRGUK LRIG3 LRIT2 LRP12 LRP2 LRP8 LRRC39 LRRC46 LRRC4C LRRIQ1 LSM4 LSS LYPD2 LYPD6B M1AP MACF1 MAD2L1 MAGEA10 MAGEA3 MAGEB2 MAGI2 MAGT1 MALSU1 MAP3K12 MAP3K14 MAPK6 MAPK8IP3 MAPT MARCHF6 MARF1 MATN3 MBIP MDH1B MEAK7 MEGF9 MELK MEPE METTL16 METTL3 MEX3B MFGE8 MGAT4B MINK1 MKI67 MMP15 MND1 MORC2 MPHOSPH6 MR1 MROH8 MRPL46 MRPS6 MRTFB MSANTD2 MSMO1 MTA1 MTCL1 MTDH MTHFD2 MTHFSD MTRFR MUC12 MUC21 MVD MYBL2 MYO15B MYOF NAA35 NALF2 NBN NBPF1 NCAM2 NCBP3 NDUFS6 NDUFV1 NECTIN4 NEFL NEGR1 NEIL3 NEK10 NEK2 NEK5 NEMP1 NFXL1 NGRN NHLRC4 NHSL1 NME1 NMNAT3 NOA1 NOL11 NOL8 NOSTRIN NOTCH1 NPAP1 NPC1L1 NPFFR1 NPM3 NPPB NPY1R NR1H4 NR1I2 NRDE2 NRIP3 NSUN2 NT5C2 NTRK3 NUAK1 NUDT15 NUDT19 NUDT21 NUDT8 NUF2 NUP155 NUP93 NUSAP1 NXF1 NXNL2 NXPH4 OCM ODC1 OGDH OGDHL OGN OMD ONECUT2 OPALIN OPLAH OR10H3 OR14J1 OR2A4 OR2J2 OR52E4 OR52E6 OR52E8 OR5T2 OR7E24 OR7G3 OR8S1 OR9K2 ORM1 OSCP1 P2RX4 P2RY13 P4HA1 P4HB PABPC1L2B PACRGL PACSIN2 PADI3 PAGR1 PALD1 PALLD PALM PARD3B PARP11 PARPBP PCDH11X PCDH11Y PCGF3 PCM1 PCP4L1 PCSK4 PCSK5 PCTP PCYOX1L PDE11A PDE4A PDE6B PDIA6 PDZRN3 PEDS1 PERP PEX1 PEX13 PFN4 PGA3 PGD PGK1 PGR PGRMC1 PHB1 PHF2 PHF23 PHOSPHO2 PIAS2 PIERCE1 PIEZO2 PIGA PIH1D2 PIK3C2A PIK3C3 PIM3 PINK1 PLA2G2F PLAAT3 PLAAT5 PLCD3 PLEKHA8 PLTP PLXNB2 PMAIP1 PNLIP PODXL2 POLG2 POLK POMC POTEG POU3F4 POU4F1 PPIB PPIG PPP1R14B PPP1R26 PPP1R3C PRAME PRC1 PRDX1 PRKAR2A PRKCG PRMT2IP PRR11 PRR7 PRRC1 PRRC2B PRSS41 PRSS58 PSMA4 PSMC4 PSMC5 PSMD2 PSMD7 PSMG3 PTGER3 PTP4A1 PTPN13 PTPRF PTPRT PUF60 PVR PWWP3B PYCR3 PYGO1 QNG1 RAB1A RAB28 RABEP1 RABGAP1 RAI2 RALA RANBP10 RAPGEF5 RASGRP4 RBBP6 RBM24 RBM38 RCBTB1 RCHY1 RDH10 RECQL4 RESF1 RFWD3 RGP1 RGS22 RHCG RHEB RHOV RILPL1 RILPL2 RIPK4 RLIM RNF145 RNF214 RNFT1 ROBO1 RPAP2 RPF1 RPH3A RPL6 RPL8 RPP21 RPS19BP1 RPS23 RPS6KB1 RRM2 RSPH1 RSRP1 RTKN2 RTN1 RUBCN RUNX1 RXFP2 SACK1D SALL2 SAMD15 SAXO2 SCARB2 SCD SCNN1D SCRN3 SCRT2 SCUBE2 SDAD1 SEC13 SEC24A SEC61A1 SECISBP2L SEMA4B SENP5 SEPTIN3 SERINC5 SERPINB10 SERPINB8 SERPIND1 SERPINF2 SETBP1 SEZ6L SF3B3 SFI1 SFXN1 SFXN5 SGO1 SGSM2 SH3GLB2 SHC2 SHCBP1 SHISA3 SHMT2 SHPK SI SIGLECL1 SIN3B SKA2 SKA3 SLC15A1 SLC1A5 SLC25A12 SLC25A13 SLC26A6 SLC27A1 SLC30A10 SLC30A3 SLC35A2 SLC35C1 SLC35D2 SLC35H1 SLC37A2 SLC3A2 SLC40A1 SLC41A2 SLC43A1 SLC44A1 SLC45A4 SLC49A3 SLC4A10 SLC7A5 SLC7A8 SLC9A5 SMAD7 SMARCC1 SMARCD2 SMG1 SMG5 SMG6 SMG7 SMIM43 SMPD2 SMU1 SMURF2 SNCB SND1 SNRNP70 SNRPD3 SNX29 SP8 SPAG17 SPAG7 SPIN1 SPMAP2 SPMIP5 SPMIP7 SPPL2B SPRR3 SPTAN1 SPTSSA SQLE SQSTM1 SRD5A1 SREBF2 SRM SRR SRSF5 SSR1 ST8SIA6 STARD13 STARD3NL STAT5A STATH STAU1 STAU2 STC2 STH STIP1 STK11IP STK32B STK36 STON2 STX1A STX1B STX6 STX8 SUCLG1 SUMO3 SUN1 SURF4 SUSD3 SYNC SYNPO2L SYT5 SYT9 TAAR6 TADA1 TAF13 TAFA1 TALDO1 TARS1 TBC1D16 TBC1D19 TBCEL TBX3 TBX4 TCEA3 TCP11L2 TCTN2 TECTA TENT4A TEX2 TFAP2D TFRC THOC3 TICRR TIGD7 TKT TMC6 TMED3 TMED9 TMEM101 TMEM132A TMEM150A TMEM151A TMEM165 TMEM200C TMEM214 TMEM229B TMEM40 TMEM8B TMEM91 TMOD2 TMOD3 TMOD4 TMPRSS11E TMPRSS13 TMSB10 TMT1B TNFRSF14 TNFSF12 TNK1 TNRC6A TNS1 TOGARAM1 TOMM70 TOR1AIP2 TPD52L1 TPD52L2 TPH2 TPRG1 TPTE TRABD TRAF3 TRAK1 TRAM1 TRAM1L1 TRIM10 TRIM39 TRIM45 TRIM51 TRIM66 TRIM8 TRIP13 TRMO TRMT13 TROAP TRPC6 TRPC7 TRPM1 TSC1 TSPAN17 TSPAN19 TSPOAP1 TTC12 TTC23L TTC4 TTF1 TUBA1B TUBA1C TUBB1 TUBG2 TUSC1 TVP23A TXNDC16 TXNDC8 TXNRD1 UBA6 UBE2C UBXN10 UBXN11 UGT2A1 UGT2B10 UGT2B7 ULBP3 ULK4 UNC119B UNC5B UPK1A UQCRB USO1 USP16 USP39 USP51 VDAC1 VILL VTA1 VWC2 WAPL WASHC2C WDR19 WDR26 WDR47 WDR75 WDR81 WDTC1 WWP2 XPO1 XPOT YES1 YIF1A YJU2 YPEL3 YWHAZ ZBED4 ZBED8 ZBED8L ZBTB1 ZBTB26 ZBTB4 ZCCHC7 ZDBF2 ZER1 ZFAND1 ZFAND4 ZFHX2 ZFP3 ZFP42 ZFYVE26 ZMAT1 ZMYND10 ZNF141 ZNF160 ZNF174 ZNF175 ZNF20 ZNF211 ZNF214 ZNF219 ZNF227 ZNF239 ZNF287 ZNF317 ZNF326 ZNF429 ZNF43 ZNF433 ZNF438 ZNF44 ZNF440 ZNF441 ZNF442 ZNF484 ZNF486 ZNF487 ZNF512 ZNF516 ZNF528 ZNF540 ZNF554 ZNF563 ZNF564 ZNF576 ZNF594 ZNF610 ZNF625 ZNF626 ZNF653 ZNF655 ZNF668 ZNF682 ZNF695 ZNF701 ZNF705D ZNF738 ZNF740 ZNF747 ZNF763 ZNF782 ZNF808 ZNF823 ZNF839 ZNF843 ZNF844 ZSCAN26 ZZEF1
